Source: Rummagene, which extracts columns of genes from supplementary tables. Genes are given as human symbols even where the study used another organism, and not in the table's order.

Genes (18): TNF AKT1 ALB SOX9 BGLAP MTOR IL6 ABCB1 ALPL ESR1 COL1A1 SP7 CXCL8 SMAD7 CYP1A1 RUNX2 PIK3CA CCNE1
Column: 13018_2023_Article_3689.nxml--Gene_Symbol
Caption: OP, and other key overlapping target proteins are interleukin 6 (IL6), Runt-related transcription factor **2**  Basic information on overlapping target proteins of drugs and diseasesABCB1ALBCYP1A1IL6TNFESR1AKT1COL1A1SOX9SMAD7CCNE1PIK3CACXCL8MTORBGLAPRUNX2SP7ALPL

Paper: PMC10108469
